Paper: PMC12828073
Gene lists read by software from the paper's tables and supplementary files (Rummagene). Names were converted to human gene symbols, whatever the organism studied; row order is not kept.

Column: ALZ-22-e71090.nxml-TABLE_1-Protein_name
Genes (16): CDC42 CLDN11 CNRIP1 CSTB DNM1 FSCN1 NRGN PA2G4 PCCA PCCB PRKCG PRNP PSD3 PSMC4 RHOA SV2A

Column: ALZ-22-e71090-s007.xlsx-Hoja1-Supplementary_Table_S3_List_of_autoantibodies_used_for_immunofluorescence_assays
Genes (16): CDC42 CNRIP1 CSTB DNM1 FSCN1 GAPDH NRGN PA2G4 PCCA PCCB PRKCG PRNP PSD3 PSMC4 RHOA SV2A

Column: ALZ-22-e71090-s002.xlsx-Ab40-Supplementary_Table_S4_List_of_proteins_identified_by_DDA-LFQ_from_the_Aβ40_pull-down
Genes (2014): A2M AAK1 AARS1 AASDHPPT ABAT ABCB6 ABCE1 ABHD10 ABHD12 ABHD14B ABHD16A ABI1 ABI2 ABLIM1 ABR ABRACL ACAA1 ACAA2 ACACA ACAD8 ACAD9 ACADM ACADS ACADSB ACADVL ACAT1 ACAT2 ACBD7 ACLY ACO1 ACO2 ACOT13 ACOT7 ACOT9 ACOX1 ACP1 ACSL3 ACSL6 ACSS1 ACSS3 ACTBL2 ACTN1 ACTN2 ACTN4 ACTR10 ACTR1A ACTR1B ACTR2 ACTR3 ACTR3B ACY1 ACYP2 ADAM11 ADAM22 ADAM23 ADCY1 ADD1 ADD2 ADD3 ADH5 ADK ADO ADPRS ADRM1 ADSS2 AFG3L2 AGAP3 AGFG1 AGK AGL AGPAT1 AGRN AGT AHCY AHCYL1 AHCYL2 AHNAK AHSA1 AIFM1 AIMP2 AIP AK1 AK3 AK4 AK5 AKAP12 AKAP5 AKR1A1 AKR1B1 AKR7A2 ALAD ALCAM ALDH1A1 ALDH1B1 ALDH1L1 ALDH2 ALDH3A2 ALDH4A1 ALDH5A1 ALDH6A1 ALDH7A1 ALDH9A1 ALDOA ALDOC ALOX5AP AMPD2 AMPH ANK2 ANK3 ANLN ANP32A ANXA1 ANXA11 ANXA3 ANXA4 ANXA5 ANXA6 ANXA7 AOC3 AP1B1 AP1G1 AP1M1 AP1S1 AP2A1 AP2A2 AP2B1 AP2M1 AP2S1 AP3B2 AP3D1 AP3M2 APCS APEH APEX1 APMAP APOA1 APOD APOE APOL2 APOO APOOL APP APPL1 AQP1 AQP4 ARCN1 ARF4 ARF5 ARFGAP1 ARFIP2 ARG1 ARHGAP1 ARHGDIA ARHGEF2 ARHGEF7 ARL3 ARL6IP1 ARL6IP5 ARL8A ARL8B ARMC1 ARMC10 ARPC1A ARPC2 ARPC3 ARPC4 ARPC5 ARPC5L ARRB1 ASAH1 ASL ASPA ASPH ASRGL1 ASS1 ASTN1 ATCAY ATG4D ATG7 ATIC ATL1 ATL3 ATP1A1 ATP1A2 ATP1A3 ATP1B1 ATP1B2 ATP1B3 ATP2A2 ATP2B1 ATP2B2 ATP2B3 ATP2B4 ATP2C1 ATP5F1A ATP5F1B ATP5F1C ATP5F1D ATP5IF1 ATP5ME ATP5MF ATP5MG ATP5MK ATP5PB ATP5PD ATP5PO ATP6AP1 ATP6AP2 ATP6V0A1 ATP6V0C ATP6V0D1 ATP6V0D2 ATP6V1A ATP6V1B2 ATP6V1C1 ATP6V1D ATP6V1E1 ATP6V1G1 ATP6V1G2 ATP6V1H ATP8A1 ATP9A ATRIP ATXN10 AUH AZGP1 B2M B4GAT1 BAG3 BAG6 BAIAP2 BASP1 BBOX1 BCAM BCAN BCAP29 BCAP31 BCAS1 BCAT1 BCKDHA BCL2L13 BCS1L BDH1 BDH2 BGN BIN1 BLMH BLVRA BLVRB BMERB1 BOLA2 BPGM BPNT1 BRCC3 BRI3BP BROX BSCL2 BSG BSN C11orf68 C1QB C1QBP C1QC C2CD2L C3 C4orf36 C6orf136 CA1 CA14 CA2 CA4 CAB39 CAB39L CACNA2D1 CACNA2D2 CACNG8 CACYBP CADM1 CADM2 CADM3 CADM4 CADPS CALB1 CALB2 CALD1 CALML5 CALR CALU CAMK2A CAMK2B CAMK2D CAMK2G CAMKK1 CAMKK2 CAMKV CAND1 CANX CAP1 CAP2 CAPG CAPN1 CAPN2 CAPNS1 CAPZA1 CAPZA2 CAPZB CARHSP1 CARNS1 CARS1 CASK CASKIN1 CASP14 CAST CASTOR2 CAT CAVIN1 CBR1 CBR3 CBS CCDC6 CCDC91 CCNY CCT2 CCT3 CCT4 CCT5 CCT6A CCT6B CCT7 CCT8 CD200 CD44 CD47 CD63 CD81 CD82 CD9 CD99L2 CDC37 CDC42 CDC50A CDH13 CDH2 CDIPT CDK5 CDS1 CDS2 CDV3 CEND1 CEP41 CFL1 CFL2 CHCHD3 CHCHD6 CHL1 CHMP4B CHMP6 CHORDC1 CHP1 CHRM1 CISD1 CISD2 CKAP5 CKB CKMT1A CLASP1 CLASP2 CLDN11 CLDND1 CLEC3B CLIC1 CLIC4 CLIP2 CLPTM1 CLTA CLTB CLTC CLU CMBL CMPK1 CMTM4 CMTM5 CNDP1 CNDP2 CNN3 CNOT1 CNP CNRIP1 CNTFR CNTN1 CNTN2 CNTNAP1 CNTNAP2 COA6 COASY COL6A1 COL6A2 COL6A3 COMT COPA COPB1 COPB2 COPS2 COPS3 COPS4 COPS5 COPS6 COPS7A COPS7B COPS8 COPZ1 COQ6 COQ9 CORO1A CORO1B CORO1C CORO2B COTL1 COX4I1 COX5A COX5B COX6C COX7A2 COX7A2L COX8A COXFA4 CP CPE CPLX1 CPLX2 CPNE3 CPNE6 CPPED1 CPQ CPT1A CRABP1 CRAT CRIP2 CRK CRKL CRMP1 CRP CRTAC1 CRYAB CRYL1 CRYM CRYZ CS CSE1L CSNK2B CSRP1 CST3 CST6 CSTA CSTB CTBP1 CTNNA2 CTNNB1 CTNND2 CTSB CTSD CTTN CUL1 CUL2 CUL3 CUL5 CUTA CYB5B CYB5R1 CYB5R2 CYB5R3 CYBRD1 CYC1 CYCS CYFIP1 CYFIP2 CYRIA CYRIB CZIB DARS1 DBN1 DBNL DBT DCD DCLK1 DCLK2 DCPS DCTN1 DCTN2 DCTN3 DCTN4 DCTN5 DCXR DDAH1 DDAH2 DDB1 DDOST DDRGK1 DDX1 DDX17 DDX6 DECR1 DENND3 DENND4B DENR DGLUCY DHRS7 DHX9 DIABLO DIP2B DIRAS2 DLAT DLD DLG1 DLG2 DLG3 DLG4 DLST DMAC2L DMTN DMXL2 DNA2 DNAH8 DNAJA1 DNAJA2 DNAJB1 DNAJB11 DNAJB13 DNAJB2 DNAJB6 DNAJC11 DNAJC5 DNAJC6 DNM1 DNM1L DNM2 DNM3 DPP10 DPP3 DPP6 DPP7 DPYSL2 DPYSL3 DPYSL4 DPYSL5 DSC1 DSG1 DSP DST DSTN DTD1 DUSP3 DUT DYNC1H1 DYNC1I1 DYNC1I2 DYNC1LI1 DYNC1LI2 DYNLL1 EBP ECH1 ECHDC1 ECHS1 ECI1 ECI2 EEA1 EEF1A2 EEF1B2 EEF1D EEF1E1 EEF1G EEF2 EFHD2 EHD1 EHD2 EHD3 EIF2S1 EIF2S2 EIF3A EIF3B EIF3E EIF3F EIF3H EIF3I EIF3J EIF3L EIF4A3 EIF4B EIF4H EIF5 ELAVL1 ELAVL3 ELOB ELOC EMC1 EMC2 EMD EML2 ENDOD1 ENO1 ENO2 ENOPH1 ENPP6 ENSA ENTPD2 EPB41L1 EPB41L2 EPB41L3 EPDR1 EPHA4 EPHX1 EPHX2 EPN1 EPN3 EPRS1 EPS15L1 ERC2 ERGIC1 ERH ERI3 ERMN ERO1A ERP29 ERP44 ESD ESYT1 ESYT2 ETF1 ETFA ETFB ETFDH ETHE1 EXOC2 EXOC4 EXOC5 EXOG EZR F13A1 FABP3 FABP5 FABP7 FAH FAHD1 FAIM2 FAM131B FAM162A FAM171A1 FAM234B FARSA FARSB FASN FAU FBRSL1 FBXL16 FBXO2 FDPS FDXR FECH FERMT2 FGA FGB FGF1 FGF12 FGG FH FHL1 FIBP FIS1 FKBP1A FKBP2 FKBP3 FKBP4 FLNA FLOT1 FLOT2 FMN2 FMNL2 FN3K FN3KRP FNTA FRRS1L FSCN1 FSD1 FTH1 FTL FUBP1 FUNDC2 FXYD1 FXYD6 FXYD7 G3BP2 G6PD GAA GABARAPL2 GABBR1 GABBR2 GABRA1 GABRB2 GABRG2 GAD2 GANAB GAP43 GAPDH GAS7 GATM GCA GCDH GCLC GCSH GDA GDAP1 GDAP1L1 GDI1 GDI2 GDPD1 GET3 GFAP GFUS GGCT GGH GGT5 GGT7 GHITM GIT1 GJA1 GLIPR2 GLMN GLO1 GLOD4 GLRX GLRX5 GLS GLTP GLUL GMFB GMPPB GMPS GNA11 GNA13 GNA14 GNAI1 GNAI2 GNAI3 GNAO1 GNAQ GNAS GNAZ GNB1 GNB5 GNG12 GNG3 GNG4 GNL1 GNPDA1 GNPDA2 GOLT1B GOT1 GOT2 GPC1 GPD1 GPD1L GPD2 GPHN GPI GPM6A GPM6B GPR158 GPR37L1 GPRC5B GPS1 GPX1 GPX4 GRB2 GRHPR GRIA2 GRIA3 GRIA4 GRID1 GRM2 GRM3 GRPEL1 GSDMA GSDME GSK3A GSK3B GSR GSS GSTK1 GSTM2 GSTM3 GSTM5 GSTO1 GSTP1 GUCY1B1 GUK1 GYG1 H1-0 H1-10 H4C1 HACD3 HACL2 HADH HADHA HADHB HAGH HAPLN1 HAPLN2 HAPLN4 HARS1 HBA1 HBB HBD HDDC2 HDHD2 HDHD3 HEBP1 HEBP2 HEPACAM HEXB HGS HIBADH HIBCH HIGD1A HIKESHI HINT1 HINT2 HINT3 HIP1R HK1 HMOX2 HNMT HNRNPA2B1 HNRNPA3 HNRNPC HNRNPD HNRNPDL HNRNPH3 HNRNPK HNRNPL HNRNPR HNRNPU HOMER1 HP HP1BP3 HPCA HPCAL1 HPCAL4 HPRT1 HRAS HS2ST1 HSD17B10 HSD17B12 HSD17B4 HSD17B8 HSDL1 HSDL2 HSP90AA1 HSP90AB1 HSP90B1 HSPA12A HSPA12B HSPA2 HSPA4 HSPA4L HSPA5 HSPA6 HSPA8 HSPA9 HSPB1 HSPD1 HSPE1 HSPH1 HTRA1 HTT HUWE1 HYCC2 HYI HYOU1 IAH1 IARS2 IBA57 ICAM5 IDH1 IDH2 IDH3A IDH3B IDH3G IGBP1 IGSF1 IGSF21 IGSF8 ILF2 ILF3 IMMT IMPA1 IMPDH2 INA INPP1 INPP5A IPO5 IPO7 IQGAP1 IRGQ ISCU ISOC1 ISOC2 IST1 ITFG1 ITGAV ITIH2 ITPK1 ITPR1 ITSN1 IVD JAM2 JAM3 JUP KARS1 KBTBD11 KCNAB2 KCNMA1 KCTD12 KCTD8 KHSRP KIAA0513 KIF1A KIF21A KIF2A KIF5C KLC1 KPNA3 KPNA4 KPNB1 KPRP KRAS KRT6B KTN1 KYAT1 KYAT3 L1CAM L2HGDH LAMP1 LAMP2 LAMP5 LAMTOR1 LAMTOR3 LAMTOR4 LANCL1 LANCL2 LAP3 LASP1 LCMT1 LCP1 LDHA LDHB LETM1 LGALS1 LGALS3 LGALS3BP LGI1 LGI3 LGI4 LHPP LINGO1 LLGL1 LMNA LMNB1 LMNB2 LONP1 LOXHD1 LRP1 LRPPRC LRRC40 LRRC47 LRRC57 LRRC59 LRRC8A LSAMP LTA4H LY6H LYPLAL1 LYZ LZTFL1 MACF1 MADD MAG MAL2 MAOA MAOB MAP1A MAP1B MAP1LC3A MAP1S MAP2 MAP2K1 MAP2K2 MAP2K4 MAP4 MAP6 MAP6D1 MAPK1 MAPK3 MAPK8IP3 MAPK9 MAPRE1 MAPRE2 MAPRE3 MAPT MARCKS MARCKSL1 MARK1 MAT2A MAT2B MATR3 MBLAC2 MBOAT7 MBP MCAM MCCC1 MCCC2 MCTS1 MCU MDH1 MDH2 ME1 ME2 ME3 MECR METTL26 MFN2 MGLL MGST1 MGST3 MICOS13 MIF MIMS1 MIMS2 MKRN3 MLC1 MLEC MLF2 MMUT MOBP MOG MOGS MPC1 MPC2 MPDU1 MPI MPP1 MPST MPV17 MRAS MRPS27 MSMO1 MSN MT-ATP6 MT-ATP8 MT-CO1 MT-CO2 MT-CO3 MT-CYB MT-ND1 MT-ND2 MT-ND4 MT-ND5 MT-ND6 MT3 MTAP MTARC2 MTCH1 MTCH2 MTCL3 MTDH MTHFD1 MTMR2 MTPN MTURN MTX1 MTX2 MVD MVP MYADM MYDGF MYH10 MYH13 MYH9 MYL6 MYLK MYO18A MYO1D MYO5A MYO6 NACA NADK2 NAE1 NAGK NAMPT NANS NAP1L1 NAP1L4 NAPA NAPB NAPG NAPRT NARS1 NAXD NAXE NCALD NCAM1 NCAM2 NCAN NCCRP1 NCDN NCEH1 NCKAP1 NCKIPSD NCOA7 NCS1 NDRG1 NDRG2 NDRG3 NDRG4 NDUFA10 NDUFA11 NDUFA12 NDUFA13 NDUFA2 NDUFA5 NDUFA6 NDUFA7 NDUFA8 NDUFA9 NDUFAF4 NDUFB10 NDUFB11 NDUFB3 NDUFB4 NDUFB5 NDUFB6 NDUFB8 NDUFB9 NDUFS1 NDUFS2 NDUFS3 NDUFS4 NDUFS5 NDUFS6 NDUFS7 NDUFS8 NDUFV1 NDUFV2 NDUFV3 NEBL NECAB2 NECAP1 NEFH NEFL NEFM NEGR1 NEO1 NFASC NFS1 NHERF1 NHERF2 NIF3L1 NIPSNAP1 NIPSNAP2 NIPSNAP3A NIPSNAP3B NISCH NIT1 NIT2 NLN NME1 NNT NONO NPEPPS NPM1 NPTN NPTX1 NPTXR NQO1 NQO2 NRAS NRBP1 NRCAM NRGN NRXN1 NRXN3 NSF NSFL1C NT5C2 NT5DC1 NT5DC3 NT5E NTM NUCLEOLIN NUDC NUDCD3 NUDT21 NUDT3 NUDT5 NUTF2 OAT OCIAD1 OFD1 OGA OGDH OGDHL OLA1 OLFM1 OMG OPA1 OPALIN OPCML OSBPL1A OSBPL8 OSTF1 OTUB1 OXCT1 OXR1 OXSR1 P2RX7 P4HB PA2G4 PABPC1 PACS1 PACSIN1 PACSIN2 PADI2 PAFAH1B1 PAFAH1B2 PAFAH1B3 PAICS PAK1 PAK2 PAK3 PALM PALM2AKAP2 PAM16 PARK7 PBXIP1 PC PCBP1 PCBP2 PCCA PCCB PCDH1 PCDH10 PCDH9 PCLO PCMT1 PCSK1N PCYOX1 PCYOX1L PCYT2 PDAP1 PDCD5 PDCD6 PDCD6IP PDE1A PDE1B PDE2A PDHA1 PDHB PDHX PDIA3 PDIA4 PDIA6 PDK2 PDK3 PDXK PDXP PEA15 PEBP1 PEF1 PEPD PEX11B PEX19 PEX5L PFAS PFDN2 PFDN5 PFDN6 PFKL PFKM PFKP PFN1 PFN2 PGAM5 PGD PGK1 PGLS PGM1 PGM2 PGM2L1 PGM3 PGP PGRMC1 PGRMC2 PHB1 PHB2 PHGDH PHKA1 PHPT1 PHYHD1 PHYHIP PHYHIPL PI4K2A PI4KA PICALM PIK3R1 PIM1 PIN1 PIP PIP4K2A PIP4K2B PIP4K2C PIP5K1C PITHD1 PITPNA PITPNB PITRM1 PKM PKP1 PLCB1 PLCD1 PLCL1 PLCXD3 PLD3 PLEC PLEKHB1 PLLP PLP1 PLPP1 PLPP3 PLS3 PLSCR4 PLXDC2 PLXNA1 PLXNA4 PLXNB1 PMP2 PMPCA PMPCB PNP PNPLA6 PNPO PON2 PPA1 PPA2 PPIA PPIB PPM1A PPM1F PPM1H PPME1 PPP1CA PPP1CB PPP1CC PPP1R1B PPP1R21 PPP1R7 PPP2CB PPP2R1A PPP2R2A PPP2R5C PPP2R5D PPP2R5E PPP3CA PPP3CB PPP3R1 PPP5C PPT1 PRAF2 PRB3 PRCP PRDX1 PRDX2 PRDX3 PRDX4 PRDX5 PRDX6 PRELP PREP PREPL PREX1 PRKACA PRKACB PRKAR2A PRKAR2B PRKCA PRKCB PRKCG PRKCSH PRKDC PRMT1 PRMT5 PRMT9 PRNP PRODH PRPF19 PRPH PRPSAP1 PRPSAP2 PRRT2 PRRT3 PRXL2A PRXL2B PSAP PSAT1 PSD3 PSIP1 PSMA1 PSMA2 PSMA3 PSMA4 PSMA5 PSMA6 PSMB1 PSMB2 PSMB3 PSMB4 PSMB5 PSMB6 PSMB7 PSMC1 PSMC2 PSMC3 PSMC4 PSMC5 PSMC6 PSMD1 PSMD10 PSMD11 PSMD12 PSMD13 PSMD14 PSMD2 PSMD3 PSMD5 PSMD6 PSMD7 PSMD8 PSMD9 PSME1 PSPC1 PTBP1 PTGDS PTGES2 PTGES3 PTGFRN PTGR1 PTGR2 PTK2B PTMA PTMS PTPA PTPMT1 PTPN11 PTPRZ1 PUDP PURA PURB PYGB PYGM QDPR QKI QPRT RAB10 RAB11FIP1 RAB12 RAB14 RAB18 RAB1A RAB1B RAB21 RAB23 RAB27B RAB2A RAB2B RAB35 RAB37 RAB3A RAB3C RAB3D RAB3GAP2 RAB4A RAB4B RAB5A RAB5B RAB5C RAB6A RAB6B RAB6C RAB7A RAB8A RAB8B RABEP1 RABL6 RACK1 RALA RALB RAN RANBP1 RAP1GAP RAP1GDS1 RAP2A RAP2B RARS1 RASAL1 RBP1 RBP7 RBX1 RCN1 RCN2 RDH11 RDX REEP1 REEP5 REEP6 RELCH RETREG3 RFTN2 RGN RGS6 RGS7 RHEB RHOA RHOG RHOT1 RIDA RMDN3 RMND1 RNF170 RNH1 RNPEP RO60 ROCK2 ROGDI RPH3A RPL10A RPL11 RPL12 RPL13 RPL13A RPL14 RPL15 RPL17 RPL18 RPL18A RPL19 RPL22 RPL23 RPL23A RPL27A RPL28 RPL29 RPL3 RPL34 RPL35A RPL4 RPL5 RPL6 RPL7 RPL7A RPL8 RPL9 RPN1 RPN2 RPS10 RPS11 RPS12 RPS13 RPS14 RPS15A RPS16 RPS17 RPS19 RPS2 RPS20 RPS23 RPS25 RPS3 RPS3A RPS4X RPS5 RPS6 RPS7 RPS8 RPS9 RPSA RRAS RSU1 RTCB RTN1 RTN3 RTN4 RTN4RL2 RTRAF RUFY3 RUSF1 RUVBL1 RUVBL2 RYR2 S100A1 S100A13 S100A16 S100A7 S100A8 S100A9 S100B S1PR1 SACM1L SAMM50 SBDS SBF1 SBSN SCAI SCAMP1 SCAMP3 SCAMP4 SCAMP5 SCARB2 SCCPDH SCD5 SCFD1 SCN2B SCO1 SCRN1 SCRN2 SDC3 SDC4 SDCBP SDHA SDHB SDR39U1 SEC14L2 SEC22B SEC24C SEC31A SEC61B SELENBP1 SEPTIN10 SEPTIN11 SEPTIN2 SEPTIN3 SEPTIN4 SEPTIN5 SEPTIN6 SEPTIN7 SEPTIN8 SEPTIN9 SERINC1 SERPINA1 SERPINA3 SERPINB1 SERPINB12 SERPINB6 SERPINB9 SERPINF1 SERPING1 SERPINI1 SEZ6L SFN SFPQ SFT2D2 SFXN1 SFXN3 SFXN5 SGIP1 SGTB SH3BGRL SH3BGRL2 SH3BGRL3 SH3GL1 SH3GL2 SH3GL3 SH3GLB1 SH3GLB2 SHMT2 SHPK SHTN1 SIAE SIRPA SIRT2 SKP1 SLC12A2 SLC12A5 SLC16A1 SLC16A7 SLC17A6 SLC17A7 SLC1A2 SLC1A3 SLC1A4 SLC24A2 SLC25A1 SLC25A11 SLC25A12 SLC25A13 SLC25A18 SLC25A22 SLC25A24 SLC25A25 SLC25A27 SLC25A3 SLC25A4 SLC25A46 SLC25A5 SLC25A6 SLC2A1 SLC30A3 SLC32A1 SLC35F6 SLC3A2 SLC41A3 SLC44A1 SLC44A2 SLC4A1 SLC4A4 SLC60A1 SLC6A1 SLC6A11 SLC6A17 SLC6A7 SLC75A1 SLC7A11 SLC7A14 SLC7A5 SLC8A1 SLC8A2 SLC8A3 SLC9A1 SLC9A6 SLIT2 SMAP1 SMC1A SMC4 SMPD3 SNAP23 SNAP25 SNAP91 SNCA SNCB SNCG SND1 SNPH SNRPD1 SNRPD3 SNTA1 SNTB1 SNX1 SNX12 SNX2 SNX3 SNX4 SNX5 SNX6 SOD1 SOD2 SOD3 SORBS1 SORD SORL1 SORT1 SPARCL1 SPATA20 SPR SPRYD4 SPTAN1 SPTB SPTBN1 SPTBN2 SRCIN1 SRI SRM SRP14 SRSF7 SSBP1 SSR4 STAM STIP1 STMN1 STMN2 STMN3 STOM STOML2 STRAP STUB1 STUM STX12 STX1A STX1B STX7 STXBP1 STXBP3 STXBP5 STXBP5L SUB1 SUCLA2 SUCLG1 SUGT1 SULT4A1 SUOX SV2A SV2B SVIP SVOP SYN1 SYN2 SYN3 SYNCRIP SYNGR1 SYNGR3 SYNJ1 SYNJ2BP SYNM SYNPO SYP SYPL1 SYT1 SYT2 SYT7 TACO1 TAGLN TAGLN2 TAGLN3 TALDO1 TANGO2 TARDBP TARS1 TBC1D17 TBC1D24 TBCA TBCB TBCD TCP1 TECR TF TFAM TFG TFRC TGM1 TGM2 TGM3 THOP1 THY1 TIMM44 TIMM50 TIPRL TJP1 TKFC TKT TLN1 TLN2 TMED10 TMED2 TMED4 TMED7 TMED9 TMEM109 TMEM126A TMEM14C TMEM151B TMEM163 TMEM167A TMEM205 TMEM245 TMEM33 TMEM43 TMEM63A TMEM65 TMEM70 TMOD2 TMT1A TMX1 TMX2 TMX3 TMX4 TNC TNR TOLLIP TOM1 TOM1L2 TOMM20 TOMM40 TOMM70 TPD52 TPD52L1 TPD52L2 TPI1 TPM1 TPM3 TPM4 TPP1 TPP2 TPPP TPPP3 TPR TPRG1L TPT1 TRAP1 TRAPPC3 TRIM2 TRNT1 TSG101 TSN TSPAN7 TSPO TST TSTD1 TTC21A TTC7B TTN TTR TTYH1 TUBA4A TUBA8 TUBAL3 TUBB TUBB2A TUBB2B TUBB3 TUBB4A TUBB4B TUBB6 TUFM TWF1 TWF2 TXN TXNDC17 TXNL1 TXNRD1 UBA1 UBA3 UBE2K UBE2L3 UBE2M UBE2O UBE2V1 UBE2V2 UBQLN2 UCHL1 UFM1 UGGT1 UGP2 UPF1 UQCC2 UQCR10 UQCRB UQCRC1 UQCRC2 UQCRQ USO1 USP14 USP5 USP7 UTS2 VAC14 VAMP1 VAPA VAPB VARS1 VAT1 VAT1L VBP1 VCAN VCL VCP VDAC1 VDAC2 VDAC3 VIM VPS13C VPS26A VPS26B VPS29 VPS35 VPS45 VPS50 VSNL1 VTA1 VTI1B WARS1 WASF1 WASF3 WASHC5 WASL WBP2 WDR1 WDR13 WDR37 WDR44 WDR47 WDR48 WDR59 WDR7 WFS1 XPNPEP1 XPO7 XRCC5 XRCC6 YARS1 YKT6 YWHAB YWHAE YWHAG YWHAH YWHAQ YWHAZ ZFHX2 ZYG11B
